Paper: PMC8591776
Source: Rummagene, which extracts columns of genes from supplementary tables. Genes are given as human symbols even where the study used another organism, and not in the table's order.

Column: sj-xls-2-tct-10.1177_15330338211052142.xls-S2-Supplementary_Table_2_The_significantly_differentially_expressed_genes_between_MXD1-L_and_MXD1-H_groups
Caption: sj-xls-2-tct-10.1177_15330338211052142 - Supplemental material for MXD1 is a Potential Prognostic Biomarker and Correlated With Specific Molecular Change and Tumor Microenvironment Feature in Esophageal Squamous Cell Carcinoma  Click here for additional data file
Genes (478): A2ML1, ABCA12, ABLIM1, ACTA2, ADAM12, ADAMTS1, ADAMTS2, ADGRF4, AEBP1, AIM2, AKT3, ALDH1B1, ALDH3B2, ALOX12B, ALOX15B, ALOXE3, ANGPTL4, ANKRD22, ANTXR1, ANXA1, ANXA6, APLNR, APOBEC3A, APOD, AQP3, ARHGAP40, ARHGEF25, ARMCX2, ASPN, ASPRV1, ATG9B, ATP10B, ATP13A4, AXL, B3GNT8, BAG2, BARX2, BCAM, BHLHE41, BICDL2, BLNK, BNIPL, BSPRY, C19orf33, C1S, C1orf116, C3, C4A, C4B, C6orf132, CA2, CABYR, CACNA2D1, CALML5, CAPN14, CAPNS2, CASP14, CCDC80, CCN2, CCN4, CD177, CD24, CDA, CDH11, CDH16, CDH2, CDKN1A, CEACAM1, CEACAM19, CEACAM5, CEACAM6, CEACAM7, CERS3, CILP, CITED4, CLCA2, CLCA4, CLDN4, CLIC3, CLU, CMBL, CMTM3, CNFN, COL10A1, COL11A1, COL12A1, COL1A1, COL1A2, COL3A1, COL4A2, COL5A1, COL5A2, COL6A1, COL6A2, COL6A3, COL8A1, COXFA4L3, CPXM1, CRABP2, CRCT1, CRNN, CRYBG2, CST1, CST2, CST6, CSTA, CSTB, CTHRC1, CWH43, CXCL17, CXCR2, CYBRD1, CYP1B1, CYP2C18, CYP4F22, CYSRT1, DCN, DEFB4A, DEGS2, DENND2C, DHRS9, DMKN, DNM1, DPT, DSC2, DSG1, DSG3, DSP, DUOX1, DUOX2, DUOXA1, DUOXA2, DYNAP, ECM1, EDIL3, EFEMP1, EFEMP2, EHF, ELN, EMID1, EMILIN1, EMP1, ENDOU, EPDR1, EPGN, EPS8, EPS8L1, EREG, ERO1A, EVPL, F13A1, F2RL2, FABP5, FADS1, FADS2, FAM171A1, FAM25A, FAM3D, FBLN1, FBLN2, FBLN5, FBN1, FERMT2, FGFBP2, FGL2, FKBP10, FLG, FN1, FNDC1, FOXF1, FOXN1, FREM2, FSTL1, FUT2, FUT3, FUT6, FZD2, GDPD3, GGT6, GJB2, GJB3, GJB4, GJB5, GJB6, GLI2, GLTP, GNG4, GOLGA7B, GPC4, GPC6, GPR15LG, GPRC5A, GREM1, GRHL1, GRHL3, GSDMA, GSDMC, GUCY1A1, GUCY1B1, GXYLT2, HAS3, HBEGF, HCAR2, HEG1, HEPHL1, HES2, HK2, HMCN1, HOPX, HSPB8, HTRA3, IGF2, IGFBP4, IGFBP5, IGFL1, IL1A, IL1RN, IL20RB, IL36A, IL36B, IL36G, IL36RN, ISLR, ISYNA1, ITGA11, IVL, JUP, KANK2, KCNK6, KIAA1549, KLC3, KLF4, KLK10, KLK11, KLK12, KLK13, KLK5, KLK6, KLK7, KLK8, KPRP, KRT1, KRT14, KRT16, KRT17, KRT6A, KRT6B, KRT6C, KRT78, KRT80, KRTDAP, LCE3A, LCE3D, LCE3E, LIPK, LOXL4, LRIG1, LRRC15, LRRC17, LUM, LY6D, LY6G6C, LYNX1, LYPD2, LYPD3, LYPD5, MAB21L4, MAL, MAL2, MALL, MAP1B, MEST, METRNL, MEX3A, MFAP4, MGP, MMP11, MMP2, MMP7, MPDZ, MSC, MUC1, MXD1, MXRA5, MYL9, MYLK, NCCRP1, NDRG1, NECTIN4, NID1, NID2, NIPAL4, NNMT, NOD2, NPR2, NPTXR, NTN1, NUAK1, OASL, OBSL1, OGN, OLFM1, OLFML2B, OLFML3, OMD, OVOL1, P2RY2, PADI1, PAQR5, PCDH1, PCOLCE, PCSK1N, PDE3A, PDE5A, PDGFRL, PDLIM3, PDZK1IP1, PEG10, PGLYRP3, PGLYRP4, PHGDH, PI3, PITX1, PKDCC, PLA2G4E, PLA2G4F, PLEKHN1, PNLIPRP3, PODN, POF1B, POSTN, POU3F1, PPL, PPP1R3C, PPP2R2C, PRDM1, PRR9, PRRX1, PRSS22, PRSS27, PRSS3, PRSS8, PSCA, PTK6, RAET1E, RAET1G, RAET1L, RAMP1, RARB, RARRES2, RASAL1, RBPMS2, RCN3, RDH12, RHCG, RHOBTB3, RHOV, RNASE7, RNF150, RNF222, RNF223, RNF225, RNF39, RPTN, RRAD, RSPO3, S100A12, S100A14, S100A2, S100A7, S100A7A, S100A8, S100A9, S100P, S1PR3, SACK1A, SACK1C, SAMD9, SBSN, SCARA3, SCARF2, SCEL, SCN9A, SCNN1B, SDCBP2, SDK1, SDR16C5, SDR9C7, SERPINB1, SERPINB12, SERPINB13, SERPINB2, SERPINB3, SERPINB4, SERPINB7, SERPINF1, SFN, SFRP2, SFRP4, SGCE, SHISA2, SLC10A6, SLC12A7, SLC26A9, SLC28A3, SLC39A2, SLC5A1, SLC6A11, SLC6A14, SLCO4A1, SLPI, SLURP1, SMARCA1, SMOC2, SPARC, SPARCL1, SPINK5, SPINK6, SPINK7, SPNS2, SPON1, SPP1, SPRR1A, SPRR1B, SPRR2A, SPRR2B, SPRR2D, SPRR2E, SPRR2F, SPRR2G, SPRR3, SPRR4, SSC5D, SULF1, SULT2B1, SV2A, SYNDIG1, SYNM, TACSTD2, TAGLN, TENT5B, TGFB1I1, TGM1, TGM5, THBS4, THY1, TIMP2, TMEM154, TMEM184A, TMEM40, TMEM45B, TMEM79, TMPRSS11A, TMPRSS11B, TMPRSS11D, TMPRSS11E, TMPRSS11F, TNS3, TPM2, TSPAN18, TSPAN2, TTC9, TUBB2A, UCHL1, UPK1A, UPK3B, VCAN, VSIG10L, WFDC12, WFDC5, WNK2, WNT2, ZDHHC2, ZEB1, ZNF185, ZNF469, ZNF750, ZNF853

Column: sj-xls-2-tct-10.1177_15330338211052142.xls-S3-Supplementary_Table_3_The_signatures_of_immune-related_genes
Genes (1361): A2M, ABCC4, ACKR1, ACKR3, ACO1, ACTA1, ACTG1, ACVR1B, ACVR1C, ACVR2A, ACVR2B, ACVRL1, ADA2, ADAR, ADCYAP1R1, ADIPOQ, ADIPOR1, ADIPOR2, ADM, ADM2, ADRB1, ADRB2, ADRM1, AEN, AGER, AGRP, AGT, AGTR1, AGTR2, AHNAK, AIMP1, AKT1, AKT2, AKT3, ALB, AMBN, AMELX, AMH, AMHR2, ANGPT1, ANGPT4, ANGPTL1, ANGPTL2, ANGPTL3, ANGPTL4, ANGPTL5, ANGPTL6, ANGPTL7, ANOS1, ANXA6, AP3B1, APLN, APLNR, APOBEC3A, APOBEC3C, APOBEC3F, APOBEC3G, APOBEC3H, APOD, APOH, APOM, AQP9, AR, ARAF, AREG, ARG2, ARRB1, ARTN, AVP, AVPR1A, AVPR1B, AVPR2, AZGP1, AZU1, B2M, BACH2, BCL10, BCL3, BDNF, BECN1, BID, BIRC5, BLNK, BMP1, BMP10, BMP15, BMP2, BMP3, BMP4, BMP5, BMP6, BMP7, BMP8A, BMP8B, BMPR1A, BMPR1B, BMPR2, BPHL, BPI, BPIFA1, BPIFA2, BPIFA3, BPIFB1, BPIFB2, BPIFB3, BPIFB4, BPIFB6, BPIFC, BRAF, BRD8, BST2, BTC, BTK, C3, C3AR1, C5, C5AR1, C5AR2, C8G, CACYBP, CALCA, CALCB, CALCR, CALCRL, CALR, CAMP, CANX, CARD11, CASP3, CAT, CBL, CBLB, CBLC, CCK, CCL1, CCL11, CCL13, CCL14, CCL15, CCL16, CCL17, CCL18, CCL19, CCL2, CCL20, CCL21, CCL22, CCL23, CCL24, CCL25, CCL26, CCL27, CCL28, CCL3, CCL3L1, CCL3L3, CCL4, CCL4L1, CCL4L2, CCL5, CCL7, CCL8, CCN1, CCN2, CCR1, CCR10, CCR3, CCR4, CCR5, CCR6, CCR7, CCR8, CCR9, CCRL2, CD14, CD19, CD1A, CD1B, CD1C, CD1D, CD1E, CD209, CD22, CD244, CD247, CD28, CD320, CD3D, CD3E, CD3G, CD4, CD40, CD40LG, CD48, CD70, CD72, CD74, CD79A, CD79B, CD81, CD86, CD8A, CD8B, CDC42, CDH1, CDK4, CDNF, CELA1, CER1, CETP, CGA, CGB1, CGB2, CGB5, CGB7, CGB8, CHGA, CHGB, CHIT1, CHP2, CHUK, CIITA, CKLF, CLCF1, CLDN4, CLEC11A, CLEC4M, CMA1, CMKLR1, CMTM1, CMTM2, CMTM3, CMTM4, CMTM5, CMTM6, CMTM7, CMTM8, CNTF, CNTFR, COLEC10, COLEC12, CORT, CR2, CRABP1, CRABP2, CREB1, CRH, CRHR1, CRHR2, CRIM1, CRIPTO, CRIPTO3, CRLF1, CRLF2, CRLF3, CRP, CSF1, CSF1R, CSF2, CSF2RA, CSF2RB, CSF3, CSF3R, CSH1, CSH2, CSHL1, CSK, CSPG5, CSRP1, CST4, CTF1, CTLA4, CTSB, CTSE, CTSG, CTSL, CTSS, CX3CL1, CX3CR1, CXCL1, CXCL10, CXCL11, CXCL12, CXCL13, CXCL14, CXCL16, CXCL17, CXCL2, CXCL3, CXCL5, CXCL6, CXCL8, CXCL9, CXCR2, CXCR3, CXCR4, CXCR5, CXCR6, CYBB, CYLD, CYSLTR1, CYSLTR2, DAXX, DCD, DCK, DDX17, DEFA1, DEFA3, DEFA4, DEFA5, DEFA6, DEFB1, DEFB103A, DEFB103B, DEFB104A, DEFB104B, DEFB105A, DEFB105B, DEFB106A, DEFB106B, DEFB107A, DEFB107B, DEFB108B, DEFB110, DEFB112, DEFB113, DEFB114, DEFB115, DEFB116, DEFB118, DEFB119, DEFB121, DEFB123, DEFB124, DEFB125, DEFB126, DEFB127, DEFB128, DEFB129, DEFB130A, DEFB131A, DEFB132, DEFB134, DEFB136, DEFB4B, DES, DHX58, DKK1, DLL4, DMBT1, DUOX1, DUOX2, EBI3, ECD, ECPAS, EDN1, EDN2, EDN3, EDNRA, EDNRB, EED, EGF, EGFR, EIF2AK2, ELANE, ELAVL1, ELN, ENG, EPGN, EPO, EPOR, EPPIN, ERAP1, ERAP2, EREG, ESM1, ESR1, ESR2, ESRRA, ESRRB, ESRRG, F2R, F2RL1, FABP12, FABP2, FABP3, FABP4, FABP5, FABP6, FABP7, FABP9, FAM3B, FAM3C, FAM3D, FAS, FASLG, FCER1G, FCGR2B, FCGR3A, FCGR3B, FCGRT, FCN2, FGA, FGF1, FGF10, FGF11, FGF12, FGF13, FGF14, FGF16, FGF17, FGF18, FGF19, FGF2, FGF20, FGF21, FGF22, FGF23, FGF3, FGF4, FGF5, FGF6, FGF7, FGF8, FGF9, FGFR1, FGFR2, FGFR3, FGFR4, FGFRL1, FGR, FIGNL2, FLT1, FLT3, FLT3LG, FLT4, FOS, FPR1, FPR2, FSHB, FSHR, FURIN, FYN, GAL, GALP, GALR2, GALR3, GAST, GBP2, GCG, GCGR, GDF1, GDF10, GDF11, GDF15, GDF2, GDF3, GDF5, GDF6, GDF7, GDF9, GDNF, GFAP, GH1, GH2, GHR, GHRH, GHRHR, GHRL, GHSR, GIP, GIPR, GKN1, GLP1R, GLP2R, GMFB, GMFG, GNAI1, GNLY, GNRH1, GNRH2, GNRHR, GPER1, GPHA2, GPHB5, GPI, GPR17, GPR32, GPR33, GRAP2, GRB2, GREM1, GREM2, GRK2, GRN, GRP, GSK3B, GUCA2A, GZMB, HAMP, HBEGF, HCK, HCST, HDAC1, HDGF, HDGFL3, HFE, HGF, HJV, HLA-A, HLA-B, HLA-C, HLA-DMA, HLA-DMB, HLA-DOA, HLA-DOB, HLA-DPA1, HLA-DPB1, HLA-DQA1, HLA-DQA2, HLA-DQB1, HLA-DRA, HLA-DRB1, HLA-DRB3, HLA-DRB4, HLA-DRB5, HLA-E, HLA-F, HLA-G, HMGB1, HMOX1, HNF4A, HNF4G, HRAS, HRG, HSP90AA1, HSP90AB1, HSPA1A, HSPA1B, HSPA1L, HSPA2, HSPA4, HSPA5, HSPA6, HSPA8, HTN1, HTN3, HTR1A, HTR3A, HTR3B, HTR3C, HTR3D, HTR3E, IAPP, ICAM1, ICAM2, ICOS, IDO1, IFI30, IFIH1, IFITM1, IFNA1, IFNA10, IFNA13, IFNA14, IFNA16, IFNA17, IFNA2, IFNA21, IFNA4, IFNA5, IFNA6, IFNA7, IFNA8, IFNAR1, IFNAR2, IFNB1, IFNE, IFNG, IFNGR1, IFNGR2, IFNK, IFNL1, IFNL2, IFNL3, IFNLR1, IFNW1, IGF1, IGF1R, IGF2, IGF2R, IGH, IGK, IGL, IKBKB, IKBKE, IKBKG, IL10, IL10RA, IL10RB, IL11, IL11RA, IL12A, IL12B, IL12RB1, IL12RB2, IL13, IL13RA1, IL13RA2, IL15, IL15RA, IL16, IL17A, IL17B, IL17C, IL17D, IL17F, IL17RA, IL17RB, IL17RC, IL17RD, IL17RE, IL18, IL18R1, IL18RAP, IL19, IL1A, IL1B, IL1R1, IL1R2, IL1RAP, IL1RN, IL2, IL20, IL20RA, IL20RB, IL21, IL21R, IL22, IL22RA1, IL22RA2, IL23A, IL23R, IL24, IL25, IL26, IL27, IL27RA, IL2RA, IL2RB, IL2RG, IL3, IL31, IL31RA, IL32, IL33, IL33R, IL34, IL36A, IL36B, IL36G, IL36R, IL36RN, IL37, IL38, IL3RA, IL4, IL4R, IL5, IL5RA, IL6, IL6R, IL6ST, IL7, IL7R, IL9, IL9R, ILK, INHA, INHBA, INHBB, INHBC, INHBE, INPP5D, INS, INS-IGF2, INSL3, INSL4, INSL5, INSL6, INSR, IREB2, IRF1, IRF3, IRF5, IRF7, IRF9, ISG15, ISG20, ISG20L2, ITGAL, ITGAV, ITGB2, ITK, JAG1, JAG2, JAK1, JAK2, JUN, JUND, KCNH2, KDR, KIR2DL1, KIR2DL2, KIR2DL3, KIR2DL4, KIR2DL5A, KIR2DS1, KIR2DS3, KIR2DS4, KIR2DS5, KIR3DL1, KIR3DL2, KIR3DL3, KITLG, KL, KLKB1, KLRC1, KLRC2, KLRC3, KLRC4, KLRD1, KLRK1, KNG1, KRAS, LACRT, LALBA, LANCL1, LAT, LBP, LCK, LCN1, LCN10, LCN12, LCN15, LCN2, LCN6, LCN8, LCN9, LCNL1, LCP2, LEAP2, LECT2, LEFTY1, LEFTY2, LEP, LEPR, LGMN, LGR4, LGR5, LGR6, LHB, LHCGR, LIF, LIFR, LILRB3, LIMS1, LMBR1, LMBR1L, LOC102724971, LOC105379528, LPA, LRP1, LRSAM1, LTA, LTB, LTB4R, LTB4R2, LTBP1, LTBP2, LTBP3, LTBP4, LTBR, LTF, LYN, LYZ, MALT1, MANF, MAP2K1, MAP2K2, MAP3K14, MAP3K8, MAPK1, MAPK14, MAPK3, MAPK8, MAPT, MARCO, MASP1, MASP2, MAVS, MBL2, MC1R, MC2R, MC3R, MC4R, MCHR1, MCHR2, MDK, MET, MIA, MICA, MICB, MIF, MLN, MLNR, MMP12, MMP9, MPL, MPO, MR1, MSR1, MSTN, MTNR1A, MTNR1B, MUC4, MUC5AC, MX1, MX2, MYDGF, NAMPT, NCK1, NCK2, NCOR2, NCR1, NCR2, NCR3, NDP, NDRG1, NEDD4, NENF, NEO1, NFAT5, NFATC1, NFATC2, NFATC3, NFATC4, NFKB1, NFKBIA, NFKBIB, NFKBIE, NFKBIZ, NFYA, NFYB, NFYC, NGF, NGFR, NLRX1, NMB, NMBR, NOD1, NOD2, NODAL, NOS1, NOS2, NOX1, NOX3, NOX4, NOX5, NPFF, NPPA, NPPB, NPPC, NPR1, NPR3, NPY, NR0B1, NR0B2, NR1D1, NR1D2, NR1H2, NR1H3, NR1H4, NR1I2, NR1I3, NR2C1, NR2C2, NR2E1, NR2E3, NR2F1, NR2F2, NR2F6, NR3C1, NR3C2, NR4A1, NR4A2, NR4A3, NR5A1, NR5A2, NR6A1, NRAS, NRG1, NRG2, NRG3, NRG4, NRP1, NRP2, NRTN, NTF3, NTF4, NTS, NUDT6, OAS1, OASL, OBP2A, OBP2B, OGFR, OGN, OLR1, OPRD1, OPRK1, OPRL1, OPRM1, ORM1, ORM2, OSGIN1, OSM, OSMR, OSTN, OXT, OXTR, PAEP, PAK1, PAK2, PAK3, PAK4, PAK5, PAK6, PCSK1, PCSK2, PDCD1, PDF, PDGFA, PDGFB, PDGFC, PDGFD, PDGFRA, PDGFRB, PDGFRL, PDIA2, PDIA3, PDK1, PDYN, PENK, PF4, PF4V1, PGC, PGF, PGLYRP1, PGLYRP2, PGLYRP3, PGLYRP4, PGR, PGRMC2, PI15, PI3, PIK3CA, PIK3CB, PIK3CD, PIK3CG, PIK3R1, PIK3R2, PIK3R3, PIK3R5, PLA2G2A, PLAAT4, PLAU, PLAUR, PLCG1, PLCG2, PLSCR1, PLTP, PLXNA1, PLXNA2, PLXNA3, PLXNA4, PLXNB1, PLXNB2, PLXNB3, PLXNC1, PLXND1, PMCH, PML, PMP2, PNOC, POMC, PPARA, PPARD, PPARG, PPBP, PPIA, PPP3CA, PPP3CB, PPP3CC, PPP3R1, PPP3R2, PPP4C, PPY, PRDX1, PRDX2, PRF1, PRKCA, PRKCB, PRKCG, PRKCQ, PRL, PRLH, PRLHR, PRLR, PROC, PROCR, PROK1, PROK2, PRTN3, PSMB8, PSMC1, PSMC2, PSMC3, PSMC4, PSMC5, PSMC6, PSMD1, PSMD10, PSMD11, PSMD13, PSMD14, PSMD2, PSMD3, PSMD4, PSMD5, PSMD6, PSMD7, PSMD8, PSME1, PSME2, PSME3, PSPN, PTAFR, PTGDR, PTGDR2, PTGDS, PTGER1, PTGER2, PTGER3, PTGER4, PTGFR, PTGS2, PTH, PTH1R, PTH2, PTH2R, PTHLH, PTK2, PTK2B, PTN, PTPN11, PTPN6, PTPRC, PTX3, PYY, QRFP, R3HDML, RABEP1, RABEP2, RAC1, RAC2, RAC3, RAET1E, RAET1G, RAET1L, RAF1, RARA, RARB, RARG, RASGRP1, RASGRP3, RBP1, RBP2, RBP4, RBP5, RBP7, REG1A, REG3G, RELA, RELB, RETN, RETNLB, RFX5, RFXANK, RFXAP, RHOA, RIGI, RLN1, RLN2, RLN3, RNASE2, RNASE3, RNASE7, RNASEL, ROBO1, ROBO2, ROBO3, RORA, RORB, RORC, RSAD2, RXFP1, RXFP2, RXFP3, RXRA, RXRB, RXRG, S100A1, S100A10, S100A11, S100A12, S100A13, S100A14, S100A16, S100A2, S100A3, S100A5, S100A6, S100A7, S100A7A, S100A8, S100A9, S100B, S100G, S100P, S100Z, S1PR1, S1PR2, SAA1, SAA2, SBDS, SCG2, SCGB3A1, SCT, SCTR, SDC1, SDC2, SDC3, SDC4, SECTM1, SEMA3A, SEMA3B, SEMA3C, SEMA3D, SEMA3E, SEMA3F, SEMA3G, SEMA4A, SEMA4B, SEMA4C, SEMA4D, SEMA4F, SEMA4G, SEMA5A, SEMA5B, SEMA6A, SEMA6B, SEMA6C, SEMA6D, SEMA7A, SEMG1, SEMG2, SERPINA3, SERPIND1, SFTPA1, SFTPA2, SFTPD, SH2D1A, SH2D1B, SH3BP2, SHC1, SHC2, SHC3, SHC4, SKIC2, SLC10A2, SLC11A1, SLC22A17, SLC29A3, SLC40A1, SLIT1, SLIT2, SLPI, SLURP1, SOCS1, SOCS3, SOD1, SORT1, SOS1, SOS2, SP1, SPAG11A, SPAG11B, SPINK5, SPP1, SRC, SST, SSTR1, SSTR2, SSTR5, STAB2, STAT1, STAT3, STC1, STC2, STING1, SYK, SYTL1, TAC1, TACR1, TAFA1, TAFA2, TAFA3, TAFA4, TAFA5, TANK, TAP1, TAP2, TAPBP, TAPBPL, TBK1, TCF7L2, TCHHL1, TEC, TEK, TFR2, TFRC, TG, TGFA, TGFB1, TGFB2, TGFB3, TGFBR1, TGFBR2, TGFBR3, THBS1, THPO, THRA, THRB, TIE1, TINAGL1, TK2, TKFC, TLR1, TLR2, TLR3, TLR4, TLR7, TLR8, TMPRSS6, TMSB10, TMSB15A, TMSB15B, TMSB4X, TMSB4Y, TNC, TNF, TNFAIP3, TNFRSF10A, TNFRSF10B, TNFRSF10C, TNFRSF10D, TNFRSF11A, TNFRSF11B, TNFRSF12A, TNFRSF13B, TNFRSF13C, TNFRSF14, TNFRSF17, TNFRSF18, TNFRSF19, TNFRSF1A, TNFRSF1B, TNFRSF21, TNFRSF25, TNFRSF4, TNFRSF6B, TNFRSF8, TNFRSF9, TNFSF10, TNFSF11, TNFSF12, TNFSF13, TNFSF13B, TNFSF14, TNFSF15, TNFSF18, TNFSF4, TNFSF8, TNFSF9, TOR2A, TPM2, TPT1, TRAF3, TRH, TRHR, TRIM22, TRIM27, TRIM5, TRPC4AP, TSHB, TSHR, TSLP, TUBB3, TXK, TXLNA, TYK2, TYMP, TYROBP, UBR1, UBXN1, UCN, UCN2, UCN3, ULBP1, ULBP2, ULBP3, UMODL1, UNC93B1, UTS2, UTS2B, VAV1, VAV2, VAV3, VCAM1, VDR, VEGFA, VEGFB, VEGFC, VEGFD, VGF, VIM, VIP, VIPR1, VIPR2, VTN, WFDC2, WFIKKN1, WNT5A, XCL1, XCL2, XCR1, ZAP70, ZC3HAV1, ZC3HAV1L, ZYX
